Paper: PMC8231885
Source: Rummagene, which extracts columns of genes from supplementary tables. Genes are given as human symbols even where the study used another organism, and not in the table's order.

Column: sensors-21-04086.nxml--Sr_No
Caption: 14, Table 15, Table 16, Table 17, Table 18, Table 19, Table 20 and **Table 21**  The best centroids for Yeast obtained by proposed approachC1C2C3C4C5C6C7C8C9C10
Genes (8): C12orf57, C2, C3, C4A, C5, C6, C7, C9
